Paper: PMC11666958
Gene lists read by software from the paper's tables and supplementary files (Rummagene). Names were converted to human gene symbols, whatever the organism studied; row order is not kept.

Column: CAC2-44-1427-s001.docx-0-CHLA_-_15
Genes (38): CD27, MAP9, TNFRSF11A, FRMD8, IL2RB, SLC15A3, EGR2, ACP5, LAMP3, HAL, ST3GAL6, MSC, GALR1, RGS13, GPR25, NOD2, NR4A3, NPIPB15, SMPDL3B, RYR1, ETV3, CD247, NPL, BFSP1, CD160, CRYBB1, FOSB, HK3, ZNF135, RALGPS2, MXD1, CYP27B1, BIRC3, GASK1B, ZNF442, PTGER2, ZNF222, GPR19

Column: CAC2-44-1427-s001.docx-0-CHLA_-_15_1
Genes (32): PAQR5, PAX7, QPCT, RIPOR2, TRPM4, GPR18, SAMSN1, PGGHG, LTB, KLRD1, CSF3R, HCK, CD72, RUBCNL, CD70, SLC7A10, GPC4, H2AC8, TMEM255A, CHI3L1, MMP9, DACH1, CCND2, SPAG4, PLCH2, TSHR, NKG7, STXBP6, DPEP2, KCNG2, GIPR, ADAM28

Column: CAC2-44-1427-s001.docx-0-CHLA_-_42
Genes (37): CCL5, TRPM4, EBI3, PRR5L, ACAP1, TNFRSF4, IL2RB, GIPR, APOL6, SMPDL3B, RIPOR2, BLK, SIGLEC1, NPAS1, PTGIR, ACP5, CD4, CSF1, RCAN3, IGSF6, PIK3IP1, CD70, ZAP70, CXCL10, RYR1, HSPA6, CCL8, CD27, GPC4, MMP9, MSC, CCL7, LST1, NOD2, SLC12A8, LTB, CD40

Column: CAC2-44-1427-s001.docx-0-CHLA_-_42_1
Genes (16): RALGPS2, ATP8B4, BANK1, FZD3, TNFAIP6, MAP9, ST3GAL6, MANEA, RAB27B, NOX3, PDK1, RGS13, BMP2K, MYB, ZBTB10, MAN1A1

Column: CAC2-44-1427-s001.docx-0-shSY5Y
Genes (37): TLR2, IL4R, ADAMTS3, CSF1, CHST15, RUBCNL, HRH1, SCN9A, GPR183, HNMT, P2RY13, CD8B, BFSP1, GFI1, IFI44L, NOD2, HTR2B, KLRG1, HHEX, C1orf54, CAMP, FFAR2, IL7, CMKLR2, BST1, PCDHA5, S1PR5, ADRB2, TMEM255A, GPC4, TRIB2, PRF1, BIRC3, SMPDL3B, NR4A3, PTGER2, INKA2

Column: CAC2-44-1427-s001.docx-0-shSY5Y_1
Genes (40): DACH1, EPHA1, CLEC2D, COLQ, NAALADL1, SMPD3, GZMM, MZB1, VILL, SIGLEC1, LST1, MYB, PGGHG, EAF2, PGLYRP1, LTB, EBI3, SEC31B, ELANE, HK3, PLCH2, CD4, CD79A, IRAG2, CCDC102B, TNFAIP6, LTA, FOXP3, CD37, GIPR, MROH7, NOX3, NTN3, VPREB3, MMP9, QPCT, OSM, BRSK2, HCK, C5AR1
